Paper: PMC12641211
Source: Rummagene, which extracts columns of genes from supplementary tables. Genes are given as human symbols even where the study used another organism, and not in the table's order.

Column: EJN-62-0-s002.pdf-5-Unnamed_4
Genes (8): ACTR10, CSTF2, DDX39B, PSMA2, PSMD7, TUBAL3, TUBB2A, TUBB4A
